Paper: PMC13573461
Source: Rummagene, which extracts columns of genes from supplementary tables. Genes are given as human symbols even where the study used another organism, and not in the table's order.

Column: v1.xml-Table_1-Gene_name
Genes (7): BCL2 BMP2 DKK1 PTEN RUNX2 TNFSF11 VEGFA
